Paper: PMC7041807
Source: Rummagene, which extracts columns of genes from supplementary tables. Genes are given as human symbols even where the study used another organism, and not in the table's order.

Column: pone.0229461.s002.docx-0-Specificity
Caption: anti-CD4-PERCP, anti-CD28-FITC, anti-CD95-PECF594, anti-CD45RA-APC, anti-CCR7-PECY7, and anti-CD8-APCR700. All antibodies were procured from Becton-Dickinson, India (**S1 Table**)  Commercial reagents used for multicolour flow cytometry.(DOCX)  Click here for additional data file
Genes (6): CD4 FAS CD28 CCR7 IL2RB CD8A
